Gene lists read by software from the paper's tables and supplementary files (Rummagene). Names were converted to human gene symbols, whatever the organism studied; row order is not kept.

Genes (740): ABCB6, ABL1, ABL2, ABR, ACAP2, ACAP3, ACBD5, ACTA1, ACTA2, ACTB, ACTC1, ACTG1, ACTG2, ACTR2, ACTR3, ACTR3B, AFG2A, AFG2B, AFG3L2, AGFG1, AKT1, AKT1S1, AKT2, AKT3, ALK, ALPG, ALPI, ALPL, ALPP, AMBRA1, ANK1, ANK2, ANK3, ANKK1, ANKRD28, ANKRD44, AP1AR, AP1B1, AP1G1, AP1G2, AP1M1, AP1M2, AP1S1, AP1S2, AP1S3, AP2A1, AP2A2, AP2B1, AP2M1, AP2S1, AP3D1, AP3M1, AP3M2, AP4B1, AP4E1, AP4M1, APAF1, ARAF, ARF6, ARFGEF1, ARFGEF2, ARHGAP10, ARHGAP26, ARHGAP42, ARHGEF17, ARHGEF4, ARHGEF9, ARL2, ARNT, ARNT2, ATF4, ATG10, ATG101, ATG12, ATG13, ATG14, ATG16L1, ATG16L2, ATG2A, ATG2B, ATG3, ATG4A, ATG4B, ATG4C, ATG4D, ATG5, ATG7, ATG9A, ATG9B, ATM, ATR, AURKA, AXL, BAG3, BCL2, BCL2L1, BCR, BDNF, BECN1, BECN2, BLK, BMAL1, BMAL2, BNIP3, BRAF, BRSK1, BRSK2, CALCOCO2, CAMK1, CAMK1D, CAMK1G, CAMK2B, CAMK2D, CAMK2G, CAMKK1, CAMKK2, CAPN1, CAPN10, CAPN11, CAPN12, CAPN13, CAPN14, CAPN2, CAPN3, CAPN5, CAPN6, CAPN7, CAPN8, CAPN9, CAPNS1, CAPNS2, CASP3, CDK1, CDK11A, CDK13, CDK16, CDK17, CDK18, CDK2, CDK5, CDKL1, CDKL4, CDKL5, CDKN1B, CDKN2A, CELF1, CELF3, CELF5, CHUK, CLEC16A, CLOCK, CLTA, CLTB, CLTC, CSNK1A1L, CSNK1D, CSNK1G2, CSNK2A1, CSNK2A2, CSNK2B, CTSB, CTSD, CTSE, CTSL, CTSV, DAPK1, DAPK3, DAW1, DDIT4, DEPTOR, DES, DIRAS3, DNM1, DNM1L, DNM2, DNM3, DNPEP, DRAM2, E2F1, E2F2, EEF1A1, EEF1A2, EGFR, EI24, EIF2AK1, EIF2AK2, EIF2AK3, EIF2AK4, EIF2S1, EIF4E, EIF4E1B, EIF4EBP1, EIF4EBP2, EIF4EBP3, EPAS1, EPG5, EPHA2, EPHA3, EPHA4, EPHA5, EPHB1, EPHB2, EPHB3, EPN1, EPN2, EPN3, ERBB2, ERBB3, ERBB4, ERN1, ERN2, EVA1A, EXOC1, EXOC2, EXOC3, EXOC3L1, EXOC3L4, EXOC4, EXOC5, EXOC6, EXOC6B, EXOC7, EXOC8, FBXW7, FGFR1, FGFR2, FGFR3, FGR, FIS1, FKBP1A, FKBP8, FOS, FOXO1, FOXO3, FUNDC1, GABARAP, GABARAPL1, GABARAPL2, GAPDH, GAPDHS, GBF1, GFAP, GLIPR2, GOPC, GRAMD1B, GRB2, HARBI1, HCK, HDAC1, HDAC4, HDAC5, HDAC6, HDAC7, HIF1A, HIF3A, HRAS, HSPA1A, HSPA1B, HSPA1L, HSPA2, HSPA5, HSPA6, HSPA8, HUNK, IARS1, IGF1R, INS, INSR, INSRR, IRGM, IRS1, IRS2, IRS4, ITPR1, ITPR2, ITPR3, JUN, KAT5, KAT6A, KAT6B, KAT7, KAT8, KEAP1, KLHL1, KLHL12, KLHL13, KLHL17, KLHL18, KLHL2, KLHL20, KLHL24, KLHL28, KLHL4, KLHL5, KLHL8, KPNA6, KRAS, KRT5, KRT6A, KRT6B, KRT6C, KRT71, KRT72, KRT73, KRT74, KRT75, KRT76, KRT79, KRT8, KRT81, KRT82, KRT83, KRT84, KRT85, KSR1, LAMP1, LAMP2, LATS2, LCK, LPIN1, LPIN2, LRBA, LRSAM1, LYST, MAN2A2, MAN2B1, MAN2C1, MAP1LC3A, MAP1LC3B, MAP1LC3C, MAP2K1, MAP2K2, MAP2K3, MAP2K4, MAP2K5, MAP2K7, MAP3K14, MAP3K6, MAP4K1, MAP4K2, MAP4K3, MAP4K5, MAPK1, MAPK10, MAPK14, MAPK15, MAPK3, MAPK7, MAPK8, MAPK8IP1, MAPKAP1, MARK1, MARK2, MARK3, MARK4, MELK, MERTK, MFN1, MFN2, MINK1, MITF, MLST8, MTM1, MTMR1, MTMR14, MTMR2, MTMR4, MTMR6, MTMR7, MTMR8, MTMR9, MTOR, MTRF1L, MX1, MX2, MYD88, MYLK, MYLK3, MYO3A, NAPSA, NBEA, NBR1, NCOA4, NFE2L1, NFE2L2, NFE2L3, NFKB1, NFKB2, NFKBIA, NFKBIB, NFKBID, NFKBIE, NFKBIZ, NLRC3, NLRC5, NLRP1, NLRP12, NLRP13, NLRP14, NLRP3, NLRP4, NLRP5, NLRP7, NLRP8, NLRP9, NOD1, NOD2, NPAS2, NPAS3, NRAS, NRBF2, NTRK2, NUAK1, NUAK2, NVL, OPA1, OPHN1, PA2G4, PAK1, PAK2, PAK3, PAK4, PAK5, PAK6, PDK1, PDPK1, PEX1, PEX5, PEX5L, PGA3, PGA4, PGA5, PGAM5, PI4KB, PIK3C2A, PIK3C2B, PIK3C3, PIK3CA, PIK3CB, PIK3CD, PIK3CG, PIK3R4, PINK1, PIP4K2A, PIP5K1A, PIP5K1B, PIP5K1C, PKN1, PKN2, PKN3, PLCB4, PLCD1, PLCG1, PLCH1, PLCH2, PLD1, PLD2, PNCK, POC1A, POC1B, PPP1CA, PPP1CC, PPP2CA, PPP2CB, PPP2R1A, PPP2R1B, PPP2R2A, PPP2R2B, PPP2R2C, PPP2R2D, PPP2R3A, PPP2R3B, PPP2R3C, PPP2R5A, PPP2R5B, PPP2R5C, PPP2R5D, PPP2R5E, PPP4C, PPP6C, PREX1, PREX2, PRKAA1, PRKAA2, PRKAB1, PRKAB2, PRKACA, PRKACB, PRKCA, PRKCB, PRKCD, PRKCE, PRKCG, PRKCH, PRKCI, PRKCQ, PRKCZ, PRKDC, PRKN, PRMT1, PRMT3, PRMT8, PRR5, PRR5L, PTEN, PTPA, RAB10, RAB12, RAB1A, RAB1B, RAB33B, RAB5A, RAB5B, RAB5C, RAB7A, RAB8A, RAB9A, RABGEF1, RAF1, RALA, RALB, RALGAPA1, RALGAPA2, RB1CC1, RCAN1, REL, RELA, RELB, RET, RGL1, RGS19, RHEB, RICTOR, RIPK1, RIPK4, RPS6KA1, RPS6KA3, RPS6KA4, RPS6KA6, RPS6KB1, RPS6KB2, RPTOR, RRAGA, RRAGB, RRAGC, RRAGD, RUBCN, RUBCNL, RUNX1, RUNX3, RYR1, RYR2, SAR1A, SAR1B, SBF2, SCOC, SEC16A, SEC16B, SEC23A, SEC23B, SEC24B, SEC24C, SEC24D, SESN1, SESN2, SESN3, SGK2, SH3GL1, SH3GL2, SH3GL3, SH3GLB1, SH3GLB2, SHC1, SHC2, SHC3, SHC4, SIDT1, SIDT2, SIK1, SIK2, SIK3, SIM2, SIN3A, SIN3B, SIPA1L3, SIRT1, SLC1A1, SLC1A2, SLC1A4, SLC1A5, SLC1A6, SLC1A7, SLC36A1, SLC36A4, SLC3A1, SLC3A2, SLC7A10, SLC7A11, SLC7A5, SLC7A6, SLC7A7, SLC7A8, SLC7A9, SMPD1, SMPDL3B, SNAP29, SNRK, SNRNP40, SNX1, SNX30, SNX4, SOD1, SOD2, SOS1, SOS2, SPATA13, SPG7, SQSTM1, SRC, STING1, STK11, STK24, STK25, STK26, STK36, STK38L, STK4, STX17, STX7, STX8, STXBP1, STXBP2, STXBP3, SUPT20H, TBC1D12, TBC1D14, TBC1D25, TBC1D4, TBC1D5, TBC1D7, TBK1, TECPR1, TELO2, TEP1, TFE3, TFEB, TGFBRAP1, TIGAR, TLE5, TM9SF1, TM9SF2, TM9SF3, TM9SF4, TMEM74, TNFAIP2, TNIK, TNS1, TNS2, TNS3, TOMM7, TOR1B, TP53INP2, TPR, TPTE2, TRADD, TRAF1, TRAF2, TRAF3, TRAF4, TRAF5, TRAF6, TRAPPC1, TRAPPC10, TRAPPC2, TRAPPC3, TRAPPC4, TRAPPC5, TRAPPC6A, TRAPPC6B, TRAPPC8, TRAPPC9, TRRAP, TSC1, TSC2, UBB, UBC, UBE2A, UBE2D2, UBE2D3, UBE2H, UBE2J2, UBE2L3, UBE2N, UGT1A1, UGT1A10, UGT1A6, UGT1A9, UGT2A1, UGT2A3, UGT2B10, UGT2B15, UGT2B17, UGT2B28, UGT2B4, UGT2B7, ULK1, ULK2, ULK3, UVRAG, VAMP3, VAMP7, VAMP8, VCP, VDAC1, VDAC2, VDAC3, VIM, VMP1, VPS13A, VPS13C, VPS16, VPS18, VPS33A, VPS33B, VPS39, VPS41, VPS45, VTI1B, WAC, WDFY3, WDR3, WDR45, WDR45B, WDR5, WDR5B, WIPI1, WIPI2, YES1, YME1L1, ZFYVE1
Column: Table_1.xlsx-Sheet1-SYMBOL; Table_1.xlsx-Sheet1-OTHER_NAME
Caption: dataset were used as an external validation set, and 1,183 autophagy genes (ATGs) ( **Table S1**)  Click here for additional data file

Paper: PMC9606704
